Source: Rummagene, which extracts columns of genes from supplementary tables. Genes are given as human symbols even where the study used another organism, and not in the table's order.

Genes (6): CASP1, GSDMD, IL18, IL1B, NLRP3, PYCARD
Column: pone.0302818.s003.xlsx-GSE152075-Unnamed_0; pone.0302818.s003.xlsx-EGAS00001004503-EGAS00001004503; pone.0302818.s003.xlsx-GSE145926-Unnamed_0; pone.0302818.s003.xlsx-GSE149689-Unnamed_0; pone.0302818.s003.xlsx-GSE182264-Unnamed_0; and 2 more

Paper: PMC11095707
